Paper: PMC9286952
Gene lists read by software from the paper's tables and supplementary files (Rummagene). Names were converted to human gene symbols, whatever the organism studied; row order is not kept.

Column: CMMM2022-1924906.nxml--Funs
Caption: categories. The first category is the single-peak benchmark function, as shown in F1-F5 in **Table 3**  Baseline test functionsF1F2F3F4F5F6F7F8F9F10F11F12F13
Genes (10): ATP5PF, F10, F11, F12, F2, F3, F5, F7, F8, F9
